Gene lists read by software from the paper's tables and supplementary files (Rummagene). Names were converted to human gene symbols, whatever the organism studied; row order is not kept.

Genes (86): ABCC10, ACTB, ACTG1, ALDH4A1, AMOT, ARF1, ARHGEF11, ARHGEF2, ARNT2, ATF5, ATG4D, CACNG8, CAMSAP3, CAMTA2, CBX5, COMT, COXFA4L3, CTDSP2, CUL4A, DDX5, DDX54, DGAT1, DHX30, DPCD, DPH6, EED, ELOVL1, EXOSC4, FAM89A, FBRS, FXYD3, GOLGA8A, H1-10, H2AC12, H2BC12, H2BC13, H2BC14, H2BC15, H2BC17, H2BC18, H2BC21, H2BC26, HIPK3, HOXC5, HSD17B3, INTS11, KANSL2, KHSRP, KLHL17, KRT18, LRRC26, LRRC45, MCM7, MXD4, NNMT, NPC2, NPHP4, NSMF, PCNX3, PIEZO1, PIGT, PKD1, POFUT1, POLM, POR, PPP6R1, PSME2, PTOV1, RASA4, REXO1, RNF5, RPL10A, RPL28, SNX8, SPNS1, SRSF2, TEDC2, TMEM94, TRAPPC14, TTC21A, TUFM, UNC119B, VWA5B2, WASHC1, WNT7B, ZNF782
Column: Table_3.xlsx-Plan1-AGNT
Caption: comprised 50,737 gene probes, with only 141 probes among these covering miRNAs regions (Table **S3**)  MicroRNA probes identified on the Agilent SurePrint GE Human G3v2 platform (GSE63931 data set)  Click here for additional data file

Paper: PMC5893808
